Paper: PMC3303130
Gene lists read by software from the paper's tables and supplementary files (Rummagene). Names were converted to human gene symbols, whatever the organism studied; row order is not kept.

Column: NIHMS40463-supplement-2.pdf-10-Gene_Name; NIHMS40463-supplement-2.pdf-10-EnsEMBL_ID
Caption: ends, the total rate of single-base and indel errors is 0.13 per kbp. See **Supplementary Information**
Genes (5): KRTAP13-3, LCN10, OR1M1, OR6C76, OR7G2

Column: NIHMS40463-supplement-2.pdf-22-Gene_name
Caption: ends, the total rate of single-base and indel errors is 0.13 per kbp. See **Supplementary Information**
Genes (16): AKR1C3, C8orf34, CACNA1B, CPLANE1, CYP2C18, INSL4, OR4A47, OR4C45, OR4C46, OR52K1, PIK3AP1, PKP2, SGMS1, SLC13A5, TEKT4, TTN

Column: NIHMS40463-supplement-3.xls-ST8_2-Gene_name
Genes (5): ATN1, GAS6, ITPK1, POLR2A, SUPT16H

Column: NIHMS40463-supplement-3.xls-ST8_3-Unnamed_1
Genes (110): ADAM12, ADAM29, ADGRV1, AHNAK, ARHGAP5, ATAD2B, ATOSA, ATP11A, CACNA1A, CANX, CCDC186, CDC6, CELSR2, CEP170B, CHD1L, CPB2, CSMD1, CUL3, CYB5R3, DDX43, DENND3, DHX35, DMRT3, DNAH1, DNAH2, DPP9, DSTYK, EEIG1, EIF3A, ELF5, ELK4, EOMES, EP400, EVPL, FAM120B, FAT1, FBXO2, FBXO24, FBXO39, FER1L6, FGD4, FGF3, FSIP2, GNAS, GRIP1, HPS3, HSF1, IFT140, IFT43, IQSEC1, ITIH3, KCNJ6, KIF1A, KPNA7, LACTB, LGR6, LMO2, LOXHD1, MAP3K9, MGAT4B, MGME1, MKRN2, MOB4, MUC6, MYO6, NKAP, NME8, OSGIN2, OTOF, PARP3, PAX8, PDE3B, PDHX, PENK, PLIN4, POLR1A, PPIG, PRDX4, PTK7, QRICH2, RBBP4, REC8, RHBDL3, RNF213, RNPEP, SARM1, SCN9A, SELPLG, SETD2, SFSWAP, SGCA, SLC23A1, SMC1B, SOCS5, SPTA1, SSH2, SUPT16H, SYNE1, TCEAL4, TCERG1L, TENT4B, TLCD3B, TRMT10C, TRPC1, UBR5, UNC45B, YTHDF2, ZNF629, ZNRF4, ZYG11A

Column: NIHMS40463-supplement-3.xls-ST8_8-Unnamed_1
Genes (64): AEBP2, ASAH2, ATG12, ATMIN, BLZF1, BTBD16, C16orf89, C1orf167, C22orf31, C9orf50, CEP162, CIMIP5, CYSRT1, DCAF13, DEFB112, DNA2, DNAH12, DNAJC28, DOK7, E4F1, FADS6, FAM180B, FLAD1, GNRH2, GVQW3, HEATR6, JAML, LRRC27, METTL14, METTL27, MFSD12, MLST8, MYCT1, NAA38, NDUFA8, NTF4, PAICS, PLEKHS1, RAB5IF, RXYLT1, SEMG2, SFR1, SMARCB1, SMIM21, SPATA46, SPINT4, STARD9, SUPT16H, TAF8, TEX14, TMEM202, TMEM89, TREM1, TRIM37, TRIP13, TRMO, TSEN54, TTC16, UPF2, UQCC1, WDR27, WFDC12, ZFYVE19, ZNF497

Column: NIHMS40463-supplement-3.xls-ST8_8-Unnamed_12
Genes (63): AEBP2, ASAH2, ASAH2B, ATG12, ATMIN, BLZF1, BTBD16, C16orf89, C1orf167, C22orf31, C9orf50, CEP162, CIMIP5, CYSRT1, DCAF13, DEFB112, DNA2, DNAH12, DNAJC28, DOK7, E4F1, FADS6, FAM180B, FLAD1, GNRH2, HEATR6, JAML, LRRC27, METTL14, METTL27, MFSD12, MLST8, MYCT1, NAA38, NDUFA8, PAICS, PLEKHS1, RAB5IF, RXYLT1, SEMG2, SFR1, SMARCB1, SMIM21, SPATA46, SPINT4, STARD9, SUPT16H, TAF8, TEX14, TMEM202, TMEM89, TREM1, TRIM37, TRIP13, TRMO, TSEN54, TTC16, UPF2, UQCC1, WDR27, WFDC12, ZFYVE19, ZNF497

Column: NIHMS40463-supplement-3.xls-ST8_9-gene
Genes (43): ABCA4, AGXT, ANK1, APOB, ASAH1, ATP7B, CACNA1H, CRB1, CYP19A1, DUOX2, ENPP1, F10, FGFR2, G6PC1, GPD2, GRN, GUCY2D, H6PD, HBA1, HK2, IL12RB1, IL12RB2, KCNE1, LIPC, LRRK2, MAMLD1, MEFV, MMUT, NLRP14, NPC1, PARK7, PKD1, PKP2, PRPH2, RYR1, SCN5A, SERPINA1, SLC26A2, SLC5A1, SLC7A9, TCAP, USP26, ZFPM2

Column: NIHMS40463-supplement-3.xls-ST11_1-Human_ID
Genes (124): A4GALT, ABHD6, ACCS, ADAMTS10, ADAMTS12, AKR1C3, ALDH1L1, AMOTL1, APBB1IP, ARHGAP6, BAK1, BCAS1, BZW2, C1QTNF1, CABLES1, CD38, CDH1, CDK11A, CHI3L2, CHSY3, CLMN, CMBL, CNTLN, COBLL1, COL19A1, COL4A6, COL5A1, CPNE5, CRACR2A, CYP7B1, CYRIA, DAAM2, DACT1, DCLK2, DLGAP1, DPYSL3, DUSP4, EHD3, ELOVL4, ENC1, ENTPD1, ERICH5, EVL, EXOC3L4, EYA4, F13A1, FADS2, FBF1, FES, FNBP1L, FRMD4A, FRY, FXYD5, GALNT18, GLT1D1, GRK5, HEBP1, HECW2, HES5, HOPX, IGF2BP1, IKZF2, INSR, IQGAP2, IRF8, ITGAX, ITGB8, KCNAB2, KLHL1, LMO7, LRRFIP1, LTBP4, MCTP2, MDGA1, MKNK2, MS4A15, MYO1D, MYO1E, NR2F6, NRARP, NTRK2, OAS3, OXTR, P2RX5, P2RX6, PDLIM2, PLA1A, PLXND1, PODXL2, PPL, PPM1H, PRKCA, PRKCH, RASGEF1A, RND3, RPL18A, RPS6KL1, RUNX1, SCRN1, SELL, SGPP2, SIDT1, SLC16A5, SLC1A1, SPARC, SPATS2L, SRC, ST6GAL1, STBD1, SYPL2, TBC1D9, TC2N, TCL1A, TMEM218, TNFRSF18, TNIK, TPD52L1, UBE2QL1, UCHL1, VSIR, ZC3HAV1L, ZDHHC19, ZNF318, ZNF607

Column: NIHMS40463-supplement-3.xls-ST11_1-Name
Genes (125): A4GALT, ABHD6, ACCS, ADAMTS10, ADAMTS12, AKR1C3, ALDH1L1, AMOTL1, APBB1IP, ARHGAP6, BAK1, BCAS1, BZW2, C1QTNF1, CABLES1, CD38, CDH1, CDK11A, CHI3L2, CHSY3, CLMN, CMBL, CNTLN, COBLL1, COL19A1, COL4A6, COL5A1, CPNE5, CRACR2A, CYP7B1, CYRIA, DAAM2, DACT1, DCLK2, DLGAP1, DPYSL3, DUSP4, EHD3, ELOVL4, ENC1, ENTPD1, ERICH5, EVL, EXOC3L4, EYA4, F13A1, FADS2, FBF1, FES, FNBP1L, FRMD4A, FRY, FXYD5, GALNT18, GLT1D1, GRK5, HEBP1, HECW2, HES5, HNF1B, HOPX, IGF2BP1, IKZF2, INSR, IQGAP2, IRF8, ITGAX, ITGB8, KCNAB2, KLHL1, LMO7, LRRFIP1, LTBP4, MCTP2, MDGA1, MKNK2, MS4A15, MYO1D, MYO1E, NR2F6, NRARP, NTRK2, OAS3, OXTR, P2RX5, P2RX6, PDLIM2, PLA1A, PLXND1, PODXL2, PPL, PPM1H, PRKCA, PRKCH, RASGEF1A, RND3, RPL18A, RPS6KL1, RUNX1, SCRN1, SELL, SGPP2, SIDT1, SLC16A5, SLC1A1, SPARC, SPATS2L, SRC, ST6GAL1, STBD1, SYPL2, TBC1D9, TC2N, TCL1A, TMEM218, TNFRSF18, TNIK, TPD52L1, UBE2QL1, UCHL1, VSIR, ZC3HAV1L, ZDHHC19, ZNF318, ZNF607

Column: NIHMS40463-supplement-4.xls-KamKwaMuk_AA_differences-human_geneID
Genes (1041): A2ML1, AADACL4, ABCA13, ABCA4, ABCA9, ABCB10, ABCB5, ABCC1, ABCC11, ABCC12, ABCF3, ABCG8, ABHD1, ABI3BP, ACAD10, ACCSL, ACOX3, ADA, ADAM10, ADAM12, ADAM19, ADAMTS5, ADAR, ADGRA1, ADGRE1, ADGRE2, ADGRE3, ADGRF3, ADGRL1, AGBL3, AGPAT5, AJM1, AK8, AKAP12, AKAP3, AKNAD1, AKR1B15, ALG9, ALPK2, AMIGO2, AMPH, ANGPT4, ANGPTL6, ANKMY1, ANKRD31, ANKRD35, ANKS1B, ANP32D, AOX1, AP4B1, AP4E1, AP5S1, AP5Z1, APLP1, APOB, APOBEC3B, APOL4, APOL6, AQP8, ARHGAP9, ARHGEF28, ARHGEF35, ARHGEF40, ARID2, ARMC10, ARMC5, ARMC8, ASMTL, ASPDH, ASTL, ATCAY, ATF6, ATOSA, ATP10A, ATP10D, ATP13A1, ATP13A5, ATP2B2, ATP7B, ATP8B1, ATXN2, B3GLCT, B4GALNT2, BBS7, BDH2, BDP1, BIRC2, BNC2, BPIFB1, BPIFB3, BRCA1, BRDT, BRPF3, BSN, BST2, BTBD9, BTN2A1, BTN3A1, BTNL2, BTRC, C12orf71, C19orf12, C21orf140, C7, C8orf76, CACNA1F, CACNA1I, CACNG4, CAPN10, CAPN14, CARD16, CARMIL3, CARS1, CASC3, CASP14, CASP5, CASS4, CATSPERD, CC2D1B, CCDC125, CCDC14, CCDC146, CCDC172, CCDC175, CCDC180, CCDC185, CCDC191, CCDC27, CCDC60, CCDC62, CCDC89, CCL1, CCR9, CD1E, CD276, CD2BP2, CD300C, CD3E, CD44, CD99, CD99L2, CDH12, CDHR3, CDK5RAP2, CDKL1, CEACAM3, CELSR1, CEMIP2, CEP164, CEP192, CEP250, CEP295, CEP350, CERS3, CES5A, CFAP126, CFAP184, CFAP251, CFAP46, CFAP54, CFAP58, CFAP61, CFAP70, CFTR, CHEK1, CHL1, CHMP1A, CIMAP2, CIMIP5, CIROZ, CKAP5, CLASP2, CLBA1, CLEC14A, CLEC17A, CLEC6A, CLINT1, CLSTN2, CNDP1, CNOT4, CNTNAP5, COL18A1, COL22A1, COL6A3, COL6A6, COL9A2, COLEC11, COQ8B, CPA3, CPAP, CPN2, CPNE1, CPSF4L, CRB1, CREB3, CRISP2, CROCC, CRYBG3, CRYGN, CRYL1, CSF2RA, CSPG4, CST1, CST7, CST8, CTIF, CTLA4, CTSB, CUBN, CWC22, CXCL16, CYP19A1, CYP20A1, CYP2A13, CYP4B1, DAB2, DARS2, DCAF4, DCDC2C, DCHS2, DDX56, DECR1, DEFB118, DELE1, DENND2A, DENND5B, DHRS12, DHX32, DHX35, DISC1, DISP1, DIXDC1, DMXL1, DNAH1, DNAH10, DNAH11, DNAH17, DNAH3, DNAH9, DNAI2, DNAJC21, DNMT1, DOCK2, DOCK8, DOCK9, DOP1B, DPH5, DPP4, DPY19L3, DPY19L4, DRC1, DRC10, DSG2, DSG3, DSG4, DSPP, DTL, DUSP1, DYNAP, DYSF, ECH1, ECSIT, EDRF1, EEF1A2, EEF2KMT, EFCAB8, EFCAB9, EGFLAM, EHD1, EHHADH, EIF4E1B, EIF4ENIF1, EIF5, ELAPOR1, ENDOU, EPB42, EPHA1, EPPIN-WFDC6, ERCC6, ERICH1, ESCO1, ESF1, ESR2, ETFBKMT, EVC, EXD3, EXOC3, EXOC4, EXOSC10, EXPH5, EXTL1, EXTL3, F13B, FAM124A, FAM149A, FAM177A1, FAM187B, FAM47B, FAM47E, FAM53B, FAM81B, FAM86B2, FAM89A, FAM90A1, FAN1, FANK1, FASTKD1, FAT1, FAT2, FAT4, FBN3, FBP2, FBXL6, FBXO33, FCN3, FCSK, FGFR4, FLACC1, FLG, FLG2, FLT3, FMNL2, FN1, FNDC7, FRMPD1, FSAF1, FSCB, FTO, FUT8, FXYD3, GABRB3, GABRR1, GANC, GAP43, GART, GBF1, GBP1, GCFC2, GCNT2, GDPD4, GEN1, GGA1, GHR, GIMAP8, GINS3, GLB1L3, GMEB2, GNLY, GOLGB1, GPA33, GPATCH4, GPR156, GPR183, GPRASP2, GPRC5A, GPRC5D, GPX5, GRM6, GRPEL2, GSDMC, GSTA3, H1-6, HADHA, HAVCR1, HAVCR2, HBP1, HDAC5, HEATR1, HECW1, HEG1, HELB, HEXA, HEYL, HIPK1, HIVEP2, HIVEP3, HLA-DOA, HLA-DPA1, HLA-DPB1, HLA-DQA1, HLA-DQB2, HLA-DRB5, HLA-E, HLA-F, HMCN1, HMGXB3, HOOK2, HPX, HR, HSD3B1, HTT, HYDIN, IBTK, ICOSLG, IFI27L2, IFT140, IFT54, IGDCC4, IGF2R, IGFL4, IGFN1, IGHMBP2, IHO1, IKZF4, IL32, IL33R, IL34, IL38, IL40, IL9R, IMMT, IMPG1, INCENP, ING1, INSYN2B, INTS4, IQGAP2, IQGAP3, ITGA10, ITGAE, ITIH5, ITPRIPL1, ITSN1, JAK3, JHY, KANK2, KATNIP, KCNAB2, KCNE4, KCNJ15, KCNMB3, KHDC1, KIAA1217, KIAA1614, KIF17, KIF20A, KIF24, KIF2B, KIR2DL1, KIT, KL, KLF11, KLK4, KNG1, KNOP1, KPLCE, KRT15, KRT83, KRTAP10-8, KRTAP13-1, KRTAP3-1, KRTAP4-2, KRTAP6-2, KYAT1, LAMA1, LAMA3, LAMB1, LAMB3, LAMB4, LAX1, LBP, LCE5A, LCT, LDAH, LETM2, LGALS3BP, LINGO2, LIPE, LIPG, LIPM, LIPT1, LMBR1, LRFN2, LRIG3, LRP1, LRP2, LRP2BP, LRP4, LRRC17, LRRC37A3, LRRC53, LRRC66, LTN1, LUZP2, LYVE1, LZTS1, MAN2B1, MAP3K20, MAST4, MATN2, MC3R, MCM10, MCOLN3, MDC1, MDN1, MED17, MEI1, MEPE, MERTK, MFGE8, MGMT, MIA3, MICAL2, MINAR1, MKKS, MKS1, MMAB, MMP13, MMP14, MMP27, MMP3, MOCOS, MROH2A, MROH2B, MROH7, MROH8, MRPS2, MRTFB, MSLN, MSRB2, MTG2, MTIF2, MTIF3, MTNR1A, MTUS1, MUC13, MUC16, MUC21, MXD4, MYBPC3, MYH14, MYO10, MYO15A, MYO3A, MYO5C, MYO7A, MYOM2, MYT1, MYT1L, NAV2, NBN, NCAPD3, NCOR2, NDUFS4, NEDD4L, NEDD9, NEFH, NEK10, NELL1, NFAM1, NHS, NIN, NINL, NIPAL3, NISCH, NLRC5, NLRP1, NLRP7, NOBOX, NOL9, NOP14, NOS1, NOX1, NPAP1, NPHP1, NPNT, NPSR1, NR1H3, NR1I2, NRCAM, NRDE2, NSD2, NSRP1, NTSR1, NUP133, NUP210, NWD1, OAZ1, OGFOD1, OLR1, OR10A4, OR10AD1, OR10H4, OR10P1, OR10R2, OR10T2, OR13C8, OR13D1, OR13G1, OR14A2, OR14I1, OR1A2, OR1C1, OR1J2, OR1L1, OR1N1, OR1N2, OR2A25, OR2AG2, OR2D2, OR4L1, OR4N2, OR4N5, OR51A2, OR51C1, OR51D1, OR51F2, OR52E2, OR52E6, OR52M1, OR5AR1, OR5AU1, OR5J2, OR6A2, OR6B1, OR6B3, OR6C3, OR6C65, OR6K2, OR6P1, OR6S1, OR6Y1, OR7A10, OR7D2, OR7E24, OR8G1, OR8J1, OR9G4, ORMDL2, OSBPL11, OSGEP, OTOA, OTOF, OTOP3, OVCH1, P2RX4, PACS1, PADI3, PAMR1, PAPPA2, PAPSS2, PARP14, PARP16, PARP4, PASK, PAX7, PCF11, PCNX2, PDE1C, PDE3A, PDGFRA, PDHA2, PDIA5, PDP2, PDSS1, PDZD2, PGAP6, PGGT1B, PHF12, PHLPP2, PIH1D2, PIM1, PIP, PIPOX, PIWIL4, PKD1, PKD1L1, PKDREJ, PKHD1, PLAAT5, PLAT, PLBD1, PLCE1, PLCL1, PLEKHA7, PLEKHG2, PLSCR2, PLTP, PLXNA4, PNLDC1, POGLUT1, POLE, POLL, POLN, POLQ, POMGNT1, POMK, POU6F1, PP2D1, PPA1, PPEF2, PPIE, PPP1R14D, PPP1R15B, PRAP1, PRDM4, PRDM7, PRSS35, PSD3, PSD4, PSMB11, PTCD3, PTCHD3, PTPRJ, PTPRU, PXDNL, PXN, PYGB, QRICH2, R3HCC1L, R3HDM1, RAET1L, RAG2, RBFA, RDH12, RECK, RECQL5, REG3G, RELN, REST, RFT1, RFTN1, RGS3, RHAG, RHBDF2, RHD, RHPN2, RILPL1, RMP64, RNASEH1, RNF148, RNF180, RNF43, RNPEP, ROBO3, RORA, RP1, RPAP1, RPE65, RPLP0, RPTN, RRAS2, RRBP1, RSPO4, RTP3, RTP4, RXFP3, SACK1D, SACS, SAMD4A, SAMD9L, SASH1, SCAND3, SCGB2A1, SCMH1, SCN1B, SCN3A, SDK1, SDR42E1, SEC16B, SEC24C, SEC31A, SELE, SEMA5B, SEMA6A, SEMG2, SEPTIN12, SERF1A, SERPINA1, SERPINA9, SERPINB10, SERPINB2, SERPING1, SERPINH1, SETD4, SFMBT2, SGCA, SGCZ, SGO2, SGPP2, SH2D3C, SH3BP4, SH3TC1, SHOC2, SHROOM4, SIGLEC1, SIGLEC7, SIRPB1, SIRPB2, SKAP1, SKP1, SLC14A2, SLC15A1, SLC16A12, SLC16A6, SLC22A3, SLC22A9, SLC25A35, SLC26A11, SLC26A4, SLC2A7, SLC31A1, SLC35F4, SLC38A4, SLC43A1, SLC45A2, SLC60A2, SLC6A9, SLC9A4, SLCO2B1, SLFN13, SLFN5, SLITRK6, SNCAIP, SNX18, SNX19, SNX20, SOHLH1, SORCS2, SOWAHB, SPACA9, SPAG1, SPAG8, SPATA16, SPATA19, SPATA4, SPEN, SPINK4, SPINK5, SPMIP5, SPMIP8, SPMIP9, SPOCD1, SPOUT1, SPP1, SPRED1, SPTA1, SRCAP, SRM, SRRM4, SRRM5, ST18, STAM, STAP2, STARD9, STIL, STING1, STK31, STK36, STKLD1, STON2, STYXL2, SUDS3, SUGP2, SUN1, SUOX, SV2B, SVIL, SYBU, SYCE3, SYCP2L, SYNE1, SYNE3, SYNM, SYT16, TAC4, TAF1L, TAL2, TAPBPL, TARS3, TAS2R41, TAS2R60, TBC1D14, TBC1D21, TBC1D30, TBC1D8, TBPL2, TCAP, TCF23, TCHH, TCTN3, TDP1, TDRD7, TECTA, TEDC2, TENM1, TENM4, TEX2, TG, TGOLN2, TIMELESS, TIMM17A, TIRAP, TLN2, TM6SF1, TMCO6, TMEM117, TMEM212, TMEM214, TMEM8B, TMOD2, TMPRSS11A, TNFAIP6, TNFRSF10C, TNFRSF19, TNRC6A, TNS3, TOLLIP, TOP1MT, TOPBP1, TPO, TPRA1, TRABD2A, TREML2, TRIM17, TRIM29, TRIM48, TRIM65, TRIOBP, TRIT1, TRPM1, TRPV2, TSFM, TSR1, TTC12, TTC21A, TTC22, TTC27, TTLL4, TTLL5, TTN, TTR, TUBGCP6, TUT7, UBAP1, UBAP2, UBE2J2, UBN1, UBQLN4, UBR4, UBXN6, UFC1, UGT3A2, ULBP1, UNC45B, UNC80, UNG, URB1, USF3, USHBP1, USP19, USP42, USP44, USP54, VAT1, VILL, VIT, VPS13B, VPS50, VWA3A, VWA3B, VWF, WARS2, WDCP, WDR24, WDR38, WDR44, WDR81, WDR87, WDR88, WIPI2, WWP1, XBP1, XIRP2, YARS1, YBEY, ZBTB40, ZBTB49, ZC3H12A, ZC3HAV1, ZCCHC2, ZCWPW1, ZDBF2, ZFYVE26, ZG16B, ZKSCAN2, ZNF132, ZNF134, ZNF135, ZNF136, ZNF16, ZNF160, ZNF202, ZNF211, ZNF215, ZNF227, ZNF233, ZNF235, ZNF26, ZNF280A, ZNF280D, ZNF30, ZNF304, ZNF320, ZNF324, ZNF337, ZNF33A, ZNF354A, ZNF354C, ZNF404, ZNF407, ZNF425, ZNF428, ZNF441, ZNF442, ZNF473, ZNF507, ZNF511, ZNF525, ZNF547, ZNF563, ZNF572, ZNF592, ZNF609, ZNF7, ZNF71, ZNF713, ZNF749, ZNF780B, ZNF80, ZNF804B, ZNF816, ZNF831, ZNF862, ZP4, ZPBP2, ZSCAN2, ZSCAN30, ZSCAN4, ZSWIM3, ZXDB

Column: NIHMS40463-supplement-4.xls-Truncation-human_geneID
Genes (8): BBS7, DPY19L4, HAVCR1, PPP1R14D, SEMG2, SUDS3, TBC1D21, WWP1
